Gene lists read by software from the paper's tables and supplementary files (Rummagene). Names were converted to human gene symbols, whatever the organism studied; row order is not kept.

Genes (16): AGA AGT ATM DOCK11 GAA GCA GCG GGCT GGT1 GLS GLYAT GUCY2C ITGA2B MPG QPCT SERPINA1
Column: pntd.0002029.pdf-6-Codon_1

Paper: PMC3561134
